Paper: PMC9676976
Gene lists read by software from the paper's tables and supplementary files (Rummagene). Names were converted to human gene symbols, whatever the organism studied; row order is not kept.

Column: Data_Sheet_12.XLS-sheet1-Gene_Name
Caption: Click here for additional data file
Genes (21): APOA1 BCHE C1QA C1QB C1QC CETP CFB CFHR3 CHL1 ECM1 EFEMP1 IGFALS LCAT LRG1 LYVE1 ORM1 PEPD PFN1 TFRC TPM4 YWHAZ

Column: Data_Sheet_9.XLS-proteins-Gene_Name
Caption: Click here for additional data file
Genes (784): A1BG A2M ABI1 ABRACL ACTA1 ACTB ACTBL2 ACTG1 ACTN1 ACTN4 ACTR1A ACTR2 ACTR3 ADAM10 ADAMDEC1 ADAMTS13 ADAMTSL2 ADAMTSL4 ADARB1 ADCY6 ADD1 ADIPOQ AFM AGT AHSG AK1 AKAP19 AKR7A2 ALAD ALB ALDOA ALDOC ALOX12 ALOX5AP AMBP ANG ANGPTL6 ANK1 ANO6 ANPEP ANXA1 ANXA11 ANXA2 ANXA3 ANXA4 ANXA5 ANXA6 ANXA7 APCS APMAP APOA1 APOA2 APOA4 APOA5 APOB APOC1 APOC2 APOC3 APOC4 APOD APOE APOF APOH APOL1 APOM APRT AQP1 ARAP1 ARF3 ARHGAP1 ARHGAP18 ARHGDIA ARHGDIB ARL6IP5 ARPC1B ARPC2 ARPC3 ARPC4 ARPC5 ARRB1 ATP1A1 ATP1B3 ATP2A1 ATP2A3 ATP5F1A ATP5F1B ATRN AZGP1 AZU1 B2M BASP1 BCHE BIN2 BPIFB1 BRK1 BSG BTD C1QA C1QB C1QC C1QTNF5 C1R C1RL C1S C1orf56 C2 C3 C4A C4B C4BPA C4BPB C5 C6 C7 C8A C8B C8G C9 CA1 CA2 CAB39 CALHM5 CALM1 CALML5 CALR CAMK1 CAMP CANX CAP1 CAPN1 CAPNS1 CAPZA1 CAPZA2 CAPZB CAT CAVIN2 CBR1 CCN5 CCT2 CCT3 CCT4 CCT5 CCT7 CCT8 CD109 CD14 CD151 CD226 CD34 CD36 CD44 CD47 CD55 CD59 CD5L CD63 CD81 CD9 CDC37 CDC42 CDC42SE1 CDH13 CDH5 CEACAM8 CETP CFB CFD CFH CFHR1 CFHR2 CFHR3 CFHR4 CFHR5 CFI CFL1 CFP CHL1 CILP CKAP5 CKMT1A CLDN5 CLEC1B CLEC3B CLIC1 CLIC4 CLTC CLU CMTM6 CNDP1 CNDP2 CNN2 CNP COL18A1 COL1A1 COL1A2 COL4A2 COL6A1 COL6A2 COL6A3 COLEC10 COLEC11 COMP CORO1A CORO1B CORO1C COTL1 CP CPB2 CPN1 CPN2 CPNE3 CRISP3 CRKL CRP CRTAC1 CSK CSRP1 CST3 CTSG CTTN CXCR4 CYB5R3 CYBB CYFIP1 DAAM1 DBH DBNL DCD DCTN2 DEFA1 DIAPH1 DMTN DNM1L DNM2 DOK2 DOK3 DPYSL2 DSTN DUSP3 DYNLL1 ECE1 ECM1 EEF1A1 EEF1B2 EEF1G EFEMP1 EHD1 EHD3 EHD4 EIF4A1 EIF4G3 EIF5A ELANE EMILIN1 ENO1 ENO2 EPB41 EPB42 EPX ERAP1 ERBIN ERP29 ESAM ESYT1 F10 F11 F11R F12 F13A1 F13B F2 F5 F7 F8 F9 FABP5 FBLN1 FBLN2 FBLN5 FBN1 FCAR FCER1G FCGBP FCGR2A FCGR3B FCN1 FCN2 FCN3 FERMT3 FETUB FGA FGB FGG FGL1 FHL1 FHOD1 FKBP1A FLNA FN1 FRMPD1 FYB1 FYN G6PD GALE GANAB GAPDH GARS1 GC GCA GDI1 GDI2 GLIPR2 GMFG GNA13 GNAI2 GNAQ GNAZ GNB1 GNB2 GNB4 GNG11 GNG5 GP1BA GP1BB GP5 GP9 GPI GPLD1 GPX1 GPX3 GRB2 GRN GSN GSR GSS GSTO1 GSTP1 H2AC11 H2AC4 H2AZ1 H2BC11 H2BC12 H3C1 H4C1 HABP2 HBA1 HBB HBD HBG1 HGFAC HLA-A HLA-B HLA-C HLA-DRA HMCN1 HMCN2 HMGCS1 HNRNPK HP HPCAL1 HPR HPX HRG HSP90AA1 HSP90AB1 HSP90B1 HSPA1A HSPA1L HSPA5 HSPA8 HSPB1 HSPE1 HSPG2 ICAM2 IDH2 IGF1 IGF2 IGFALS IGFBP3 IGFBP6 IGLL1 IGLL5 IL1RAP ILK INF2 IQGAP2 ITGA2 ITGA2B ITGA5 ITGA6 ITGAM ITGB1 ITGB2 ITGB3 ITIH1 ITIH2 ITIH3 ITIH4 JAM3 JCHAIN KALRN KIF2A KLKB1 KNG1 KPNB1 KRT1 KRT10 KRT14 KRT16 KRT2 KRT5 KRT6A KRT6C KRT86 KRT9 LAMP1 LAMP2 LAMTOR5 LASP1 LAT LBP LCAT LCN2 LCP1 LCP2 LDHA LDHB LGALS1 LGALS3BP LGALSL LIMS1 LOC102724971 LOXL3 LPA LRG1 LRP1 LRRC32 LSM3 LTBP1 LTF LUM LY6G6F LYN LYPLA1 LYZ MACROH2A1 MAPRE1 MAPRE2 MASP1 MASP2 MBL2 MCAM MDH1 MDH2 MFAP4 MFGE8 MGLL MIF MINPP1 MMP9 MMRN1 MMRN2 MOB1B MPIG6B MPO MPP1 MSN MST1 MTPN MYCT1 MYH9 MYL12B MYL6 MYL9 MYLK MYO1C MYO1G NAP1L1 NAPA NCK2 NCKAP1 NCKAP1L NHERF1 NHERF2 NID1 NID2 NME2 NPNT NRAS NRP1 OIT3 OLA1 OLFM1 OLFM4 ORM1 ORM2 P2RX1 P4HB PANX1 PAPLN PARK7 PARVB PCBP1 PCBP2 PCOLCE PCSK6 PCYOX1 PDCD10 PDCD6IP PDE5A PDIA3 PDIA6 PDLIM1 PDLIM5 PDLIM7 PEAR1 PECAM1 PEPD PF4 PF4V1 PFKP PFN1 PGAM1 PGD PGK1 PGLYRP2 PGM1 PI16 PI4KA PIGR PIP4K2A PITPNB PKHD1L1 PKM PLEK PLG PLP2 PLTP PLXDC2 PLXNA4 PNP PON1 PON3 POTEF PPBP PPIA PPIB PPM1A PPP1CA PPP1CC PPP1R14A PPP2R1A PRDX1 PRDX2 PRDX3 PRDX5 PRDX6 PRG2 PRG3 PRG4 PRKACA PRKACB PRKAR1A PRKCB PROC PROS1 PROZ PRPS2 PRTN3 PSMA1 PSMA4 PSMD5 PSTPIP2 PTGDS PTGS1 PTPN6 PTPRA PTPRC PTPRJ PTTG1IP PYGB PZP QSOX1 RAB10 RAB11B RAB14 RAB1A RAB1B RAB27B RAB5B RAB5C RAB6A RAB6B RAB7A RAB8A RAB8B RAC1 RAC2 RALA RALB RAN RAP1A RAP1B RAP2B RARRES2 RASA3 RASGRP2 RBP4 RDH11 RELN RGS10 RGS6 RHOA RHOG RNASE4 RNH1 ROBO4 ROCK2 RP2 RSU1 RTN4 RUNDC3A S100A4 S100A6 S100A8 S100A9 SAA1 SAA2 SAA4 SAE1 SAR1A SARS1 SBSN SCYL2 SELENOP SELL SELP SEPTIN11 SEPTIN2 SEPTIN5 SEPTIN6 SEPTIN7 SERPINA1 SERPINA10 SERPINA3 SERPINA4 SERPINA5 SERPINA6 SERPINA7 SERPINB1 SERPINB6 SERPINC1 SERPIND1 SERPINF1 SERPINF2 SERPING1 SFTPA2 SH3BGRL SH3BGRL2 SH3BGRL3 SHBG SKAP2 SLC25A5 SLC2A1 SLC2A3 SLC3A2 SLC44A1 SLC44A2 SLC4A1 SLC6A4 SNAP23 SNAP29 SNCA SND1 SOD1 SOD2 SPARC SPARCL1 SPN SPP2 SPTA1 SPTB SRC SRI ST13 STEAP3 STIP1 STK24 STK26 STOM STX11 STX12 STX4 STX7 STXBP2 STXBP5 SULT1A1 SULT1A3 SUMO3 SUSD1 SVEP1 SYNE1 SYTL4 TAGLN2 TALDO1 TAOK3 TBC1D10B TBCA TBXAS1 TC2N TCP1 TESC TF TFPI TFRC TG TGFB1 TGFB1I1 TGFBI TGM2 THBS1 THBS4 TIMP1 TIMP3 TKT TLN1 TMED7 TMSB4X TNC TNIK TNXB TPI1 TPM1 TPM3 TPM4 TREML1 TRPC6 TSPAN14 TSPAN33 TSPAN9 TTR TUBA1A TUBA1C TUBA4A TUBA8 TUBAL3 TUBB TUBB1 TUBB4B TUFM TWF2 TXN TXNDC17 TYMP UBA1 UBASH3B UBB UBE2L3 UGP2 UNC13D URB1 VAMP7 VASP VCAM1 VCL VCP VDAC3 VIM VSIR VTN VWF WAS WASF2 WDR1 WDR44 XPNPEP1 YES1 YWHAB YWHAE YWHAG YWHAH YWHAQ YWHAZ ZYX

Column: Data_Sheet_11.XLS-DEPs-Gene_Name
Caption: Click here for additional data file
Genes (189): ABI1 ADAM10 AHSG AK1 ALOX12 ALOX5AP ANXA3 APOH ARF3 ARHGAP18 ARPC3 ARPC4 ARPC5 ATP1A1 B2M BRK1 C3 C8A C8G C9 CAB39 CALHM5 CAPZB CD14 CD151 CD226 CD47 CD9 CFB CFL1 CHL1 CLDN5 CLEC1B CLU COL18A1 COL1A1 CORO1B CORO1C COTL1 CPN1 CRKL CTTN CYBB CYFIP1 DAAM1 DBNL DPYSL2 DUSP3 DYNLL1 EHD1 EHD3 EHD4 EIF4A1 EIF5A ERBIN F11 F11R F9 FCER1G FCGR2A FERMT3 FHL1 FHOD1 FKBP1A FYB1 FYN G6PD GMFG GNAQ GNAZ GNB4 GSS GSTP1 HGFAC HLA-A HPCAL1 IGF2 ILK INF2 ITGA2B ITGA6 ITGB1 ITGB3 ITIH1 ITIH2 JAM3 KALRN KIF2A KNG1 KRT2 LASP1 LBP LDHA LRRC32 LY6G6F LYN LYPLA1 MAPRE1 MAPRE2 MINPP1 MPIG6B MYLK NAPA NCKAP1 NCKAP1L NRAS NRP1 OLFM4 P2RX1 PANX1 PARK7 PARVB PCBP2 PDCD10 PDLIM1 PECAM1 PGD PGLYRP2 PKHD1L1 PLEK PLG PLXNA4 PNP PPP1CC PRDX6 PRG2 PRKACA PRKACB PRKAR1A PRKCB PSMA1 PSMD5 PTPRA PTTG1IP RAB10 RAB11B RAB27B RAB6A RAB8A RAC1 RAP1B RAP2B RASA3 RBP4 RHOA RHOG RSU1 SAR1A SEPTIN7 SERPINA10 SERPINA3 SERPINA4 SH3BGRL SH3BGRL2 SKAP2 SLC44A1 SRC STK24 STX11 STXBP2 STXBP5 SUMO3 SYTL4 TAOK3 TBCA TBXAS1 TGFB1I1 TNIK TPM1 TRPC6 TUBA1A TUBA4A TUBA8 TUBB TUBB1 TUBB4B TXNDC17 TYMP UBASH3B UNC13D VASP VIM VSIR WAS WDR44 YWHAB YWHAG YWHAQ ZYX

Column: Data_Sheet_10.XLS-proteins-Gene_Name
Caption: Click here for additional data file
Genes (267): A1BG A2M ABI3BP ACTA2 ACTB ADAMTS13 ADIPOQ AFM AGT AHSG ALB ALDOB AMBP ANG APCS APMAP APOA1 APOA2 APOA4 APOB APOC1 APOC2 APOC3 APOC4 APOD APOE APOF APOH APOL1 APOM APP ATRN AZGP1 B4GAT1 BCHE BTD C1QA C1QB C1QC C1R C1RL C1S C1orf56 C2 C3 C4A C4B C4BPA C4BPB C5 C6 C7 C8A C8B C8G C9 CA6 CACNA2D1 CAMP CCDC126 CD14 CD163 CD44 CD5L CDH1 CDH13 CDH5 CETP CFB CFD CFH CFHR1 CFHR2 CFHR3 CFHR4 CFI CFP CHL1 CLEC3B CLU CNDP1 COLEC10 COLEC11 COMP CORO1A CP CPB2 CPN1 CPN2 CRTAC1 CST3 DBH DCD DEFA1 DKK3 DPP4 DSG2 ECM1 EFEMP1 ELANE ENG ENPP2 F10 F11 F12 F13A1 F13B F2 F5 F9 FBLN1 FCN3 FETUB FGA FLNA FN1 GABRG1 GC GP1BA GP5 GPLD1 GPX3 GRN GSN H2AC4 HABP2 HBA1 HBB HBD HEG1 HGF HGFAC HLA-A HP HPR HPX HRG HSP90B1 HSPA5 ICAM1 ICAM2 IGF1 IGF2 IGF2R IGFALS IGFBP2 IGFBP3 IGFBP4 IGFBP6 IGFBP7 IL1RAP INHBC ITIH1 ITIH2 ITIH3 ITIH4 JCHAIN KLKB1 KNG1 KRT1 KRT10 KRT2 KRT9 LAMP2 LBP LCAT LDHB LGALS3BP LPA LRG1 LTF LUM LYVE1 LYZ MADCAM1 MAN1A1 MASP1 MASP2 MBL2 MCAM MELTF MMP2 MMRN1 MMRN2 MPO MST1 MYH7 NID1 NOTCH3 NRP1 OLFM1 ORM1 ORM2 PCOLCE PCSK9 PCYOX1 PDLIM1 PEPD PF4 PF4V1 PFN1 PGLYRP2 PI16 PIGR PKM PLG PLTP PON1 PON3 PPBP PPIA PRDX2 PRG4 PROC PROS1 PROZ PRSS1 PRSS3 PSAP PTGDS PTPRJ PZP QSOX1 RARRES2 RBP4 SAA1 SAA2 SAA4 SELENOP SELL SERPINA1 SERPINA10 SERPINA3 SERPINA4 SERPINA6 SERPINA7 SERPINC1 SERPIND1 SERPINF1 SERPINF2 SERPING1 SHBG SPARC SPP2 TAGLN2 TF TFPI TFRC TGFBI THBS1 THBS4 TIMP2 TMSB4X TNXB TPM4 TREML1 TTR TUBA1B USH2A VASN VCAM1 VTI1B VTN VWA1 VWF YWHAZ ZYX
